Paper: PMC9745545
Source: Rummagene, which extracts columns of genes from supplementary tables. Genes are given as human symbols even where the study used another organism, and not in the table's order.

Column: JCSM-13-2999-s001.docx-1-Gene_symbol
Caption: the study at the University of Nottingham (UK) if they met inclusion criteria (Table **S1**)  Table S1. Inclusion and exclusion criteria of acute and chronic bed rest studies. Table S2. List of genes selected for mRNA expression measurements using TaqMan low‐density array gene card. Table S3. Participant characteristics. Data are mean ± SEM. BMI = body mass index. Table S4. Energy intake in kilojoules (kJ/day) and macronutrient content (g/day) prescribed and actual during acute and chronic bed‐rest. Data are mean ± SEM. Table S5. Fasted and steady‐state insulin, NEFA and triglyceride concentrations in acute and chronic bed‐rest before (Pre BR) and after (Post BR) bed‐rest. 1 mIU/L = 6.00 pmol/L. Table S6. IMCL fibre type data. LD Count (Droplets/μm2) per fibre type, mean LD size (μm2) and % IMCL per fibre type in acute and chronic bed‐rest. Table S7. Regulatory enzymes PDK4/Actin relative arbitrary units (RAU), PDK2/Actin (RAU) and PDP1/Actin (RAU) in acute and chronic bed‐rest measured on pre and post clamp samples before (Pre BR) and after (Post BR) bed‐rest. Due to a lack of pre clamp muscle tissue in the chronic bed‐rest study analyses were only performed on post clamp samples. Na, not measured. Figure S1. Acute and chronic bed rest schema and experimental visit plan. Schematic indicating experiemental sessions in the a) acute and b) chronic bed rest study and c) experimental visit schema. I.V., intravenous Figure S2. Pathway analysis for cell death and survival. Schematic highlighting the most differentially regulated muscle gene expression (outer ring) and the cellular events predicted by Ingenuity Pathway Analysis to result from the collective changes in mRNA abundance (inner circles) associated with cell death and survival after bed‐rest compared with pre bed‐rest in a) acute bed‐rest and b) chronic bed‐rest. The associated prediction legend indicates the degree of confidence which is depicted by colour intensity. Figure S3. Pathway analysis for organismal injury and abnormalities. Schematic highlighting the most differentially regulated muscle gene expression (outer ring) and the cellular events predicted by Ingenuity Pathway Analysis to result from the collective changes in mRNA abundance (inner circles) associated with organismal injury and abnormalities after bed‐rest compared with pre bed‐rest in a) acute bed‐rest and b) chronic bed‐rest. The associated prediction legend indicates the degree of confidence which is depicted by colour intensity. Figure S4. Pathway analysis for skeletal and muscular disorders. Schematic highlighting the most differentially regulated muscle gene expression (outer ring) and the cellular events predicted by Ingenuity Pathway Analysis to result from the collective changes in mRNA abundance (inner circles) associated with skeletal and muscular disorders after bed‐rest compared with pre bed‐rest in a) acute bed‐rest and b) chronic bed‐rest. The associated prediction legend indicates the degree of confidence w [...]
Genes (174): PRKAB1, JPH1, POLRMT, PSMC1, IFI30, RHOA, DLAT, ATG12, CS, PRKAA1, ATP2B4, ATP5F1B, TTN, MAP1LC3A, GPD2, CALR, PSMA1, CTSL, MYH1, NRF1, UQCC2, FBXO32, ATP6AP2, ATP2A1, ATP2A2, CANX, TUFM, IKBKB, IGFBP1, MYH3, IL6, HK2, ADIPOQ, COX5B, MYLK2, MYH4, RYR1, STAT3, EIF4E, MYF6, HMBS, ATP2B2, MPC2, PDK2, LDHA, MT1A, SREBF1, OPTN, PDK4, RPS6KB2, MTOR, IL6R, FGF21, MYOG, CUL4A, ITPR3, OTOP1, FOXO1, NAT1, OSTN, OGDH, CCL19, GAPDH, RELA, JKAMP, PTEN, YWHAZ, SDHA, ATG9A, CTNNAL1, CARM1, PDIA2, ATF4, ALDH2, UCP3, CRTC1, RICTOR, TRIM63, NDUFB3, RPTOR, TRPM7, IDH2, ACO1, PAX3, TNC, CYCS, ATF6, FABP3, NAT2, HIF1A, STAT1, MYL1, BECN1, TGFB1, ITPR1, PPARGC1A, MYH2, MYO5C, AKT1, PDPK1, EIF4B, NFE2L2, PPARA, COX5A, ACTA1, IGBP1, HSPA8, CAT, MCUR1, MPST, COL1A1, FST, PPARG, SOCS3, PKM, COL6A3, TFB2M, GSK3B, IGF1, TLR4, COL2A1, RPS6KB1, DLD, NFKB1, CAMK2A, EIF2S1, SRF, ATP5ME, TRAF3, B2M, ZFAND5, TNNC2, CALM1, CPT1A, UCP1, MYL6, IRS1, MTFR1, TJP2, CAPN1, PSMC4, TFAM, MDH2, PAX7, COX6B1, BRD4, IER2, PDHA1, EFS, TNNT1, PYGM, PPP3CA, SCNN1A, SLC39A6, INSR, CASQ1, PRKAA2, CASP8, HADH, SOD2, CAMK4, SIX1, MAPK3, PIK3R5, MSTN, PLIN3, CAPN2, PFKM, MYL11, NDUFB5, STIM1, MAPK9, SLC2A4, TNFRSF1A
